Source: Rummagene, which extracts columns of genes from supplementary tables. Genes are given as human symbols even where the study used another organism, and not in the table's order.

Genes (29): PARK7 EPHA2 EPHB2 RPL11 SFN HSPB7 ALPL PRDM2 ERRFI1 SDHB DFFA CTNNBIP1 DNAJC11 AJAP1 CHD5 ZBTB48 EXTL1 KIF1B CAMTA1 ISG15 TNFRSF18 NR0B2 RUNX3 RAP1GAP E2F2 UBE4B CAMK2N1 TP73 UBIAD1
Column: 12935_2026_4466_MOESM2_ESM.xlsx-Tabelle1-Unnamed_1

Paper: PMC13663049
